Paper: PMC12455965 (part 3 of 4)
Gene lists read by software from the paper's tables and supplementary files (Rummagene). Names were converted to human gene symbols, whatever the organism studied; row order is not kept.

Column: jvi.00266-25-s0007.xlsx-KD72-0vsScr72-0-gene_name
Genes (2008): RAD54L2, PFKP, BLTP1, ARHGEF28, PLPP1, ABCA7, ARPC5, LGALS3BP, RASEF, PLIN3, SLFN5, H2AC6, ZNF622, UBA2, JADE2, FTSJ1, PCF11, MGST3, APOL1, CCNG2, SPON1, B3GNT5, ZNF114, D2HGDH, ZBTB38, PREX2, OR2AT4, CDH2, TBC1D9, RAB7B, CCDC57, YKT6, CAMLG, BUD31, MID1, RTKN, PAQR8, CCDC86, NEDD4L, WNT2B, ANKRD36B, PIF1, TGFB2, CDC6, BHLHE40, TULP3, DOCK10, APIP, NUDT17, PALLD, FKBP10, ABCF2, GPR176, ROCK2, SYNE1, TPI1, DNAJC6, NR4A3, C13orf46, B4GAT1, IFI30, ZFYVE26, PARD6B, SNRPG, MROH1, SPAG4, PLIN4, ERF, SHANK2, RPS6KA1, AKT1S1, NDUFC2, SDC4, WDFY1, ACAP2, FGFR1, GAPDH, CARD19, H1-10, EDNRB, NHERF1, COL6A1, AGBL5, ZNF593OS, KDM4C, GREB1L, SLC45A4, APOL2, DDAH1, MGMT, GKAP1, GLG1, PTPRS, MB21D2, FZD1, PHTF1, ITGA6, PDZD8, KIF2C, ZMYND8, BPNT2, ELK1, OGFOD1, NOC2L, PMM1, FRYL, RAB11FIP3, GADD45A, BUD23, XRN2, GAMT, HMG20B, PTPN13, LHFPL2, SELENOT, RILPL2, EPOR, SLCO4A1, PIK3R2, MISP, LRRC59, ETV5, CEBPB, HSPA13, H2AC15, ICOSLG, ROR1, TNFAIP3, ZNF362, GALNT14, CHD4, TET3, DKC1, METTL13, NAA50, SLC7A5, CEMIP2, HDAC1, SLC2A13, ABCB1, PCNX2, MAL2, SPOCK2, LFNG, TTLL3, ANKRD13D, GLTP, CHAC1, POMGNT1, ZNF668, ALDOA, PECAM1, LRRC49, SH2B3, AMD1, EIF4E3, CNOT8, PARK7, CAVIN3, GPRC5A, SIN3B, SYNM, RNPEP, DDAH2, TMEM120B, SGMS2, VPS13C, CEP57, HNF4G, GSDME, DNAJC9, SPEN, CEP295, MAFF, PPP2R3C, ANAPC15, ANKMY2, FAM186B, RMND5A, LRAT, STC2, SLC17A1, MEIS2, KIF4A, NIBAN1, HPS3, TIMP2, CALCOCO2, RGL3, CD151, ADAM19, H3C11, BRPF1, PRDX5, POMP, KDM4B, DUSP8, TGFB1I1, DPY19L1, SNX33, TOP2A, ZDBF2, ITGB3BP, IFITM1, PLEKHA7, CXCL2, MPDZ, H3C3, CRYZ, H1-5, WSB1, UBA7, TNS2, PYCR1, PRKCA, AKAP13, NARF, ZC2HC1A, BAIAP2L2, PEA15, VGLL3, AFAP1L2, BIRC2, LAMB1, MAGED1, PPP1R15B, REPIN1, PA2G4, HLA-DMA, ADAMTS12, NXT1, SNX6, MOXD1, STK10, SMO, FNBP1L, PPP2R2D, REEP6, RHOB, KAT6B, QPCT, NDUFC2-KCTD14, EPHX1, ELOVL5, H3C12, MICB, HIP1R, MAN1A1, FSBP, HERC4, NDC80, CRYL1, RELN, PRPF19, WDR45B, ZNF768, NCOA5, C3, PPAN-P2RY11, TK1, SHISA9, LIN7C, FKBP1A, DUSP5, TCP11L2, KIF11, TBC1D8, TUBB3, MNMIP1, PLAU, ASNS, ATP1B1, NBEAL2, CFLAR, PLEKHH3, SRPK2, FOSL2, CORO1C, EDN1, ARHGAP18, FLII, ARHGEF10L, ERICH1, FAM171A2, PTH2R, CDH6, B4GALT4, NLGN2, NAB1, RAPGEF3, ASPM, ITGB1, SSC5D, ABCF1, CD44, PFDN2, IL6, KCNN4, PLAG1, UPP1, GAB2, HDAC11, CMTM3, EIF2AK2, BRCA1, CENPB, TMEM178B, BRINP1, DYNC2LI1, LMNTD2, DCAF13, HABP4, TDP2, P4HTM, SH3BP2, TRIM9, FSTL1, WDR91, TMEM87B, SLC6A6, POGLUT2, NLRC5, TRIM14, EBNA1BP2, STK35, SPDYE10, MYH9, EFNB2, ZNF639, STARD9, BORCS6, CELSR2, SH3KBP1, AFF3, R3HDM2, ELK3, MRPL21, TCF25, WARS1, ERRFI1, BIN1, FAM131C, MYO9B, ALDH1A1, PELO, MRPL10, HIPK1, COMMD1, DCAF7, ADAM9, CDC42EP2, KIF20B, IMPA2, TNFSF10, MRAS, CAVIN1, C3orf18, SGCE, YIPF6, DTX3L, MACROH2A1, KIF12, INCENP, HIPK2, SLCO5A1, RRP15, SERGEF, TGIF1, PKP4, SHISA2, NOP14, ZNF460, NIP7, TCTN1, HELZ, KLF4, CLMB, CTSD, MGAT2, HSP90AA1, NGF, FAM114A1, ZNF608, IL18, MYO18A, MUC5AC, KLF5, CCT7, FMN1, ABCE1, GRN, UAP1L1, NDUFB11, TNS3, ZNF652, ZFHX3, DNM1, XAF1, ETS1, FGF5, NARS1, COQ8B, TLN2, AGTPBP1, FKBP9, GCNT1, SYT16, GUCY1A2, PDXDC1, DPYSL2, CCDC92, NME1, NUMA1, HNRNPA3, ZNF624, NCLN, UIMC1, IRF2BP2, GNA11, ITGB4, CDKL5, MYH10, ARF4, MAP1LC3B, SPDL1, TMEM167A, ERN1, AUP1, PLRG1, CHUK, SLC6A12, KLHL23, KLF10, MAK16, SAP18, USP25, ENTPD1, ITGA1, TRIB3, LRPAP1, SPAG5, CASTOR2, JMY, DYSF, RBP5, UACA, GGT1, SCG5, B4GALT3, TRAIP, RACGAP1, PCYOX1, PSME4, ATP2B4, CLEC20A, EMP3, MEN1, PKD1, SLCO2B1, NIFK, TOP3A, YEATS2, TMEM44, PHLDA2, PEX3, SAMD1, TTN, TRIM28, MCM4, CAPRIN1, INTS3, BOD1, S100A4, TTI2, B4GALT1, ACSM2A, RPSA, MRPL4, STAT6, NCAPG2, HGS, ATOSA, MCM3, TPPP, ADGRG6, TADA3, ARIH1, TSPAN2, HKDC1, ZMYM2, GAS2L3, AGO2, EEF1A2, MRFAP1, CRYZL2P-SEC16B, FARP1, ERCC1, SLC8A1, SLC30A1, PDK2, MAZ, NSD3, CNBP, SCARB2, CLTB, CDCA8, STAT1, TPD52L1, TMEM177, BMP5, RIOK2, UNC93B1, ZBTB49, EDIL3, PSMD14, UBE2W, ANP32E, MAP1S, EXT1, EVA1B, CES2, CEP126, FSIP1, TRIOBP, CLDN2, TINAG, RNF20, RCN2, YRDC, PLBD2, CD68, TIMM44, CLPTM1L, CDC25B, DAP, OAS1, NOCT, FARSB, SYNE2, IPMK, AIF1L, IQGAP3, TRPM4, PPARGC1A, NOVA1, PDE6B, LGMN, RALBP1, FGF12, NIPAL4, CAT, ANKMY1, LITAF, MORC2, AS3MT, OPTN, MCL1, PXDC1, PRR11, PRELID3B, DNAJA1, MEGF6, LATS2, ANKRD36C, FSCN1, NRBP2, GHRL, ATP2B1, TFB2M, MVP, TNFRSF1A, POLR1G, EEF1B2, IL6R, ARMC1, TMEM33, NIPA2, FGB, SEPTIN7, SSH3, MGLL, NUAK1, H2AC7, CAMKK1, SCN9A, OPHN1, AHDC1, MXI1, ARHGAP1, ODR4, TACC3, EXOSC6, PANK3, UTP14C, DDX60L, EPHX2, ELMOD3, SPP1, SREBF2, PLIN2, CIBAR1, SMIM10L1, NOL11, IFI6, ELK4, SHROOM4, SLC1A4, JADE1, UCHL1, PHF21A, EEF1AKMT4-ECE2, BNIP3, SNX29, POGLUT3, IL32, CCDC28B, KLHL36, KIAA0319L, GSPT1, DDIT4, FUT8, FLNB, CDS1, JDP2, CLU, EREG, KIF25, MKRN2, EIF4B, H3C7, ZNF618, ENC1, SRGAP2C, SSRP1, VNN2, JADE3, UBTF, TMEM9, SVIL, CCBE1, FOXM1, TBC1D9B, HSPH1, RNF135, POLDIP2, MED12, ACTL6A, SLC7A1, BMP1, SVIP, ENAH, SEH1L, ADGRB3, CYB5B, TRIB1, CCDC9B, RRAS, NIN, GORASP1, ALCAM, CCDC80, DENND3, FBXO17, ALDH7A1, GRB14, TUBG2, AKT3, CCDC47, MAVS, PREPL, SACK1D, COPG2, RBMS3, HYOU1, SMAD3, PLD1, SEC11C, PPP1R15A, PTTG1, SERTAD4, ITGB6, FAXDC2, RHPN2, STX11, POLR3K, RARRES2, UGT2B7, RPL39, TENM3, CREBBP, CEP76, SSR3, TCIRG1, CCNA2, CD99L2, MYOCOS, EIF4G1, SFT2D2, ZNF746, LIMS1, PBXIP1, EFNA1, DHRS3, ALG2, MAMLD1, PRPF40B, PCTP, RUNX1T1, SMAD7, RCC2, SESN2, RPS17, BTG1, PARP9, RAC2, TBC1D2B, NUAK2, MCCC2, CDK1, EHD2, MYO9A, NSFL1C, SEPHS2, PHF12, H2BC17, BIRC5, DHX9, NCR3LG1, CNST, SORBS3, ZNF764, KDM6B, NGRN, ESPL1, GOT1, PPARGC1B, ARL4C, RHOBTB1, POLR2J, JAG1, KPNA4, HIVEP1, CRKL, SCIN, EXOSC4, RHOBTB3, ROGDI, ARHGEF7, ZNF711, NCOR1, GRIN2B, ADD1, HDGFL2, PDZK1IP1, HLA-E, SEMA5A, SNTB2, ABI2, GABBR1, CSRP1, VOPP1, CFB, CCN1, NMNAT2, MRPL42, ERO1A, FGGY, MARK2, TGFA, CARD14, KLF6, SUPV3L1, CTU1, FEM1B, RNF11, MLST8, TAF3, MYD88, TPM2, CD59, KLHL24, RPF2, MAFG, OAS2, H2BC4, GYG2, NT5E, FAM76A, EPB41, RIOK1, ADH5, MGAT5B, APBA1, FAM111A, CELSR1, TXNIP, FBL, GBF1, PDCD11, TOP1, DDX21, TXNL4B, ABHD17B, CLIC4, IL11RA, BYSL, NT5DC1, NXPH4, RGS10, XIAP, AXL, RMP24, ABHD2, CRLS1, DPH2, MAST1, ABHD15, FRMD4A, SUMO2, UBD, MCM7, DNAJC3, IGF2BP2, PTK2B, FAM168B, ZNF593, LARP4, NCAPD2, STAT2, HPRT1, LSS, DHRS1, RRP1B, PHF8, LPCAT1, ABCF2-H2BK1, SEPTIN6, KIF20A, TRA2B, DLK2, ITGA3, TUBA1A, ATF7IP, H2AC13, TXNRD1, TMEM250, ZBTB44, PLA2G15, CHMP1B, PKM, TGM2, OSBPL3, TAOK3, HADHB, RIGI, ZDHHC18, BTAF1, POLR3C, HNRNPUL1, PHF5A, MOV10, ZNF226, CTPS1, ERVK3-1, EVA1A, CNKSR3, OAS3, EIF6, ITPR1, CDK4, ITFG1, KANK2, BRPF3, QPRT, CNP, PFKFB3, FOSL1, AOPEP, CNOT12, NTM, CORO1B, DNAAF11, POU2F2, PLSCR1, ABCC6, MANBA, TLE1, AK5, TRIP10, PIP5KL1, LAP3, CYCS, AKIRIN1, PTPRD, ZPR1, CLSTN3, OGT, TRIP6, SMIM32, DLC1, SPC24, CD24, ACLY, VKORC1, KDELR3, TMEM175, MAP2, PTX3, TAF13, TRIM13, CLCN5, NUSAP1, LMNA, CPNE1, SEC31B, KATNAL1, IQSEC1, CCDC191, NPTXR, CARD9, SPECC1, KRT81, PIP5K1A, ARPC1B, CDC20, AURKB, MADD, TACC2, PIK3C2A, CRY1, CATSPER1, FHL3, OAZ2, FKBP8, RAB9A, MBD5, CRAT, PPARG, NCOA2, EPHA4, CEP112, SPNS2, RBM6, L1CAM, NRCAM, CAPN1, RBM8A, FGFR3, ANKRD36, EEF2, ARSL, MIDEAS, CD55, NAMPT, H2BC7, C12orf75, FOXH1, TMEM14B, LPCAT4, ARRB1, CRIM1, BICD1, MKI67, SLC31A1, RO60, KIF26B, PCNX3, PDZD7, SELENOI, TOPBP1, LZTS2, IMPDH2, DHFR, CRABP2, ILRUN, PIM1, OLFML3, PSD3, RETSAT, ODC1, LRRC58, QRICH2, IFIT2, IGF2BP3, TTC21B, KMT2A, PLCD3, MXRA8, EPS8L2, DNAJB6, UNC5C, TRMT44, COG4, PCDH15, TUBB2B, VIM, TIMCC, SSB, ADGRG1, PLXNB3, ENOPH1, FRAS1, GOLGA8O, HSD17B10, TNIK, HCFC1R1, SLC20A1, ZNF587B, CARD10, TBC1D2, HEY1, LRRC4, NUDT19, MYADM, PGD, ITPR3, UBXN4, SYT12, RPS19BP1, PAWR, GOSR2, LY6E, ZMIZ1, DZIP1, CFH, PRORP, LENG9, IFIH1, OXR1, CCDC85B, ARL6IP1, GALNT11, RIN1, ELOVL6, CFAP20DC, H2AC4, SMARCA2, BCAR3, PROSER2, TINAGL1, NOP53, SSH2, PLPP3, ALG3, MCRIP1, KLHL29, AGPAT4, TRIM38, INF2, ESD, PTGR1, BAZ1A, PEPD, ACSL4, SCD, AEN, ME3, VRK2, KLHL15, COBLL1, GCLM, SEMA4D, H3C2, SLC16A1, TMEM64, PARP3, NIPSNAP1, CHD9, EME2, DOCK11, SF3B6, YTHDF1, IFIT3, PAG1, VDR, LRATD2, PVRIG, ANTXR1, KLHL26, ADAMTS1, WWTR1, CENPF, PRC1, APOBEC3C, TIMP1, NEDD4, OR2I1, DOT1L, EPB41L4B, VSIG10, FAAP100, MYBBP1A, RPL18, YBX3, CTBS, TWF2, PAIP1, CPLX1, IRF6, MXD4, MCM2, RAPH1, TMEM92, VEGFB, UBXN1, PARP4, BUB1, DNAAF3, NNT, BCL2L11, ISG15, NUS1, MDK, PTP4A2, HEMK1, PABPC1L, RUSC1, SMIM14, MRPS34, RAB10, STK17B, CD109, RBBP6, SPRY4, RRAGC, RPL36AL, FLOT2, SPATA20, STK26, PGM1, AJUBA, SPACA6, ZDHHC12, EVC, PAX6, ZRANB1, H3C14, IL34, SLX1B, AIP, TLR6, P3H4, ZNHIT6, PRSS12, ARL5B, ANXA11, HES1, NOL6, H2AC25, GMNN, HDAC10, H2AC21, IGBP1, IGFBP3, TK2, NHS, H2AC11, TM9SF4, NHP2, EPHA5, RALGPS2, PLAC8, CCND1, ZSCAN26, TMEM134, SGK2, FMNL3, SH3BGRL3, HECTD1, LGALS3, P4HA1, CAPS2, GNPNAT1, PDLIM5, CAPN15, FBRSL1, MAP3K5, SIPA1L2, PLXNA1, PSMA4, BTN3A3, SEMA4B, EBPL, SPIRE1, SLC1A3, DHRS9, DDX19B, P4HA2, ATOSB, PDS5B, ADTRP, FN1, DOP1B, AHNAK, ARRDC3, PTPRJ, PARP12, PLEKHA5, AKR1B1, EXOC2, CHST3, TTLL6, NRXN3, CUL9, SH3TC1, DLGAP5, STRAP, RAB38, DBI, HNRNPUL2, SIPA1L3, HAVCR1, ZNF518B, USF3, TRANK1, TMEM127, ATP13A3, UBE2Q1, PHF20L1, MDN1, RAD54B, RAPGEF2, RFK, RCAN1, IRGQ, SLC6A9, CSNK1D, NFIL3, ZNF251, PUM3, MACROD2, TSC22D1, ZBED4, CALD1, MAFK, PDE2A, MICALL2, MSH5, FOXD1, INPP4B, CDK6, ABCC4, CABIN1, HSF4, FBXO36, MARVELD1, RPS15, PAK3, COA4, SHTN1, PSME3IP1, CEBPD, CMSS1, PARVA, SLC7A11, IER5L, TIMD4, RPL8, IFRD2, PAM, CTTN, AGPAT1, PRDX6, CBX5, CYBRD1, RILPL1, DPP4, HSPA1A, IFT81, ALDH3B1, TOMM5, HP1BP3, PCDH9, KCNMA1, CYTH3, IFI44L, LYAR, HMGB1, EXOSC5, DYRK3, NDUFAF2, FADS3, SERPINB1, FBXO22, ITGB3, PDAP1, ZC3H6, SLC1A5, HJURP, CDR2, SMARCC2, H3C8, PLAA, GPRC5C, RCAN3, WNK1, SHFL, S100A13, FCHSD1, CCDC74A, MON1B, HRNR, KANSL1, RNF207, KIAA1191, SLC47A2, MYO1C, CAMK2G, GSN, TTYH3, RABEPK, MAT2A, PGK1, RPL26L1, FAM168A, TNFSF13B, AP2M1, RRBP1, HSPB1, H2AC18, SPX, AURKA, SCARB1, UMAD1, IFIT5, COL8A1, RRP12, H2AC17, KLHDC7B, MICALL1, TMEM123, CBR1, ZKSCAN1, ANLN, PDGFC, PRMT2IP, GBP2, SLC25A23, NFKBIZ, CCNG1, GPX4, MMD, EHMT2, ZNF37A, IGFBP7, JUP, UNC13D, ESYT2, NBPF1, BDNF, ITGA5, FAM120AOS, FAR1, DDR2, RND3, DGKZ, ANXA1, H4C2, UFM1, TMCC1, DNAH11, CEP131, ANXA6, CPSF4, POLR2D, RHOF, LUZP1, GCC1, CREB5, EIF4A3, THSD4, PARP14, SLC41A2, SLC3A2, EPB41L1, SH3BP1, PCDH7, H2AC12, EPB41L2, H2AC20, CXCL3, HMGN3, KRT18, CTSA, SMARCE1, ACVR1, TSSC4, CENPE, MCM5, AFF1, ORAI3, MSR1, BTBD8, MCM6, ARHGAP26, CKAP2, SCRN2, CYBC1, TUBB, PLEC, SLIT2, PLEKHA4, ATF6, ZBTB10, NAB2, RASSF4, SYCE1L, KLHDC2, RFX2, POLE3, NFIB, H1-4, ITM2B, MAD1L1, RNF187, KNL1, H2BC5, SSBP3, CDC37, RAB13, IFI44, RBMS1, NFKBIB, RBPMS, TPRA1, IFT88, CACNA1S, SCAF1, SASH1, PAX8, GPI, ZNF473, DNAJB4, H3C15, ACP2, SNX10, LAMA3, SLC25A32, PEG10, H6PD, COL12A1, KIF14, EPHB2, H3C6, YPEL3, OASL, APOE, SP100, GBX2, GNL3, ALS2, RPS26, IRS1, ATF3, IDH3A, LEPROT, TIPARP, CIT, PDLIM7, SFXN3, PCDH20, RAF1, ATP6V0A4, SERPINE1, REXO1, FANCC, PLP2, FKTN, AP2A2, RAP1GDS1, TBCD, TFAM, WAC, COL27A1, EHHADH, SAMD4B, ANKRD33B, ODF2, VCAM1, BIRC3, NR1H3, IRS2, SKA2, INO80B, TRAPPC9, ROBO1, TUFT1, UBAP2, CDADC1, H1-2, LTBP3, SLC39A13, FXR1, SMURF2, UNC45A, PPP1R12C, DBN1, NRARP, SAMD9L, EIF1AX, NEO1, FKBP4, CDCP1, RBM5, CSF1, H2BC12, RUSC2, PSRC1, MEX3B, CAPG, FKBP14, TRPC4, MICAL2, NPEPL1, SEC61B, IPO7, ANXA4, CHORDC1, BMPR2, PNO1, BLTP3A, DDX54, NQO1, POLR3D, CNNM2, PAK1IP1, PODXL, CDR2L, CEP295NL, SLC2A1, SH3BGRL, NT5C2, KALRN, MMP1, DNAH1, PGF, SPTAN1, PFAS, GALNT2, KIFC2, ACADVL, RGS5, CIAO2B, CXCL1, TGFBI, SAMD4A, BPHL, MTR, SRD5A1, CARHSP1, HYPK, NXF1, TIGD5, ACTN4, KRT8, CRIP2, AHSA1, CYTH1, PRMT2, XRCC1, TMEM14C, MFGE8, USP33, SLC41A1, MGAT4B, PLEKHA2, NCAPG, AP3S2, HMGA2, DHX58, ANPEP, PALM2AKAP2, CTH, TMEM107, SERTAD2, BCKDK, TMX2, GAS6, MICU1, HNRNPH1, AKNA, EIF3C, HSPA12A, PNRC2, CDH16, SRGAP2, GATAD2A, SMCR8, PRKD1, SFT2D3, UBB, CAMKK2, TOMM20, CEP55, SCML1, KCMF1, CLSPN, SBNO1, BNIP3L, LAS1L, IER5, DPYD, DENND6B, VAT1, CRACR2B, NOL4L, CFAP20, PWWP2B, YIPF3, BPTF, RAN, DRC4, ZNF160, SNRPD2, ETF1, AAGAB, PNP, GAL3ST1, UTP20, CDC42EP1, ADGRL3, PLXNA3, PAGR1, TNFRSF10B, SBF2, MAPKAPK5, MAPK3, TMSB10, PMAIP1, C1RL, TWNK, RCCD1, NAV1, GLO1, NUP98, TALDO1, GFPT1, FLNA, RPS27A, URB2, HELZ2, RASSF7, SNX14, ATP9A, SRPX2, TGFBR2, ARHGEF2, ARHGAP11A, SPRED1, GYS1, FBXO41, AHNAK2, FNDC3B, FHL2, PON2, ALPK2, UGDH, SATB1, CXCL5, BNC1, ERCC5, HMGN1, ITPRIPL2, CCDC14, SORCS1, RNF10, DDX60, CCDC50, TNRC6B, TEAD1, GORASP2, ZNF598, GALE, RBM43, NDUFB10, STEAP1B, H2BC8, ALG11, POLD4, KCNJ16, AMACR, PARP10, HEG1, BIVM-ERCC5, VCAN, ABHD5, FIGN, NCK2, MTSS2, RNASET2, SIRT1, SNRPE, IFIT1, TEC, LEF1, EML3, SLC16A3, VAV3, OSBPL10, C4B, ASNSD1, SNRPB, HERPUD1, CLGN, CCDC198, HNF1B, SEPTIN9, KLHL21, CLMN, EMP1, RRP7A, CNGA3, AKIRIN2, DGKI, C9orf43, PLEKHG3, IL11, ARAP1, PTGES3, CHMP2A, CYP24A1, PLCXD1, POLR2A, ABCC3, ZNF277, SRGAP1, LRP4, THRA, NDUFB9, WASL, VAV2, HOMER3, LRP10, KCTD21, LGALS1, PLOD2, ACER3, FANCD2, H2AC19, CD70, RNPS1, ZNF468, MYLK, SCGB1A1, KIF23, ZNF121, AREG, SLC2A4RG, UBE2C, RNF168, SUMF2, SLC25A12, LNPEP, ARL17A, SBDS, IFT140, SLC29A4, PPP2R2A, C1S, ATXN3, PLCB2, CITED2, CCDC180, NOLC1, DNASE1L1, HSD17B4, RPS2, ADAMTS9, LMNB1, DHCR24, ABI1, TSC22D2, TNC, WDR36, MTCL2, ERGIC1, DYNC1I2, MAP3K12, DYNC2I1, TPCN1, SERPINF2, ING4, PRKD2, PYGB, PTPRF, NKX6-1, AKR1C3, DDX18, PAN2, FOXE1, ZFHX4, MORC4, ABCA2, FAM131A, SDC2, SELENOK, CCDC40, CLDN1, PPP1R2, LDLR, AGPAT2, PPAN, SLC25A25, ATXN7L3B, PINK1, OSBPL5, ACACB, SERP1, PIP4K2A, GPR63, ZNF106, RBM4, DDX49, KAT2A, FRMD4B, STAU2, TGFB1, RNF213, ATXN1L, KCNK2, CCNB1, PLD3, PLSCR3, GNS, FAU, SUB1, CLIC1, MET, UAP1, KIF13A, NFIC, PES1, GTF2I, CYP1B1, NUCKS1, H2BC9, RBL1, COL6A2, GYPC, PPP2R3A, CDC25A, ERLN, CUL7, SOD2, PSMC4, MMP16, RNF115, NUDT4B, SARDH, NAAA, PMEPA1, CEP63, ISCA1, MYC, HMOX1, ZNF777, H2BC11, PSME3, CD46, DOK4, CDCA2, CTXN2, ZEB2, CBX6, GSTP1, ZNF462, AVPR1B, BCAS3, CCDC34, TOP6BL, PYROXD2, CRYBG3, SFPQ, DESI2, TRMT61A, ITGA4, QARS1, LRTOMT, PNISR, TTLL13, LDB1, SEMA6A, PPP1R9A, HERC6, RBPJ, PIGW, TRIAP1, PLOD3, KIFC1, DLX2, RPL13, SLC1A1, TMEM141, ZNF367, EPSTI1, MYEF2, DNM2, PHACTR2, ATP5MC1, ADGRA2, SLC9A1, MSX1, GPR160, GSTZ1, PRRC1, MICAL3, MAN2C1, TRDMT1, PLCB4, KDM3A, ADAMTS5, LBP, TMOD2, IQCE, CA2, NOP58, SH3GL1, PABPC4L, TRIM24, FEM1A, UCHL3, DEPDC1, RPL7L1, VHL, CEP70, NAE1, NDRG1, PSAT1, LENG8, CYB5D1, H2AC8, NCKAP5L, GOLGA6L10, LIMA1, TRIM69, KLHDC4, ATP1B3, DZIP1L, CGNL1, THBS1, FERMT2, PDZK1, S100A6, ISG20L2, PRKAG2, PDGFRB, SNRNP40, CERCAM, SLC38A4, TERT, USP17L29, LRRC45, EPC1, IRF7, DDX17, LARP6, ARHGEF40, TCP1, RUNX3, RBM14-RBM4, FOXC1, SLC30A6, PLOD1, GNAI2, ZMYM3, SLC39A10, NUDT4, DNAJB11, HSPA1B, DUSP7, SLC38A12, ELOA, METTL9, ITSN1, PLK1, PROSER1, FZD3, TDRD7, DDX3X, NUMB, SGMS1, SLC44A1, SAMD9, TFPI, PC, MATN2, RTL8B, EHBP1L1, LETMD1, C4A, CDK10, COL7A1, THG1L, TWSG1, STOML2, PSMA5, SEMA3C, PLAT, FGF2, BEX3, CD63, PTK7, GINS3, TRIM17, PTPRK, SBF1, MCTP1, AK4

Column: jvi.00266-25-s0007.xlsx-Scr72vs48-Unnamed_0
Genes (1101): SEC11C, MXI1, SPATS2L, H3C15, PSMB7, RAB30, HAVCR1, CFLAR, SECISBP2L, GNPTG, BPTF, CREB5, MRPS22, SAFB, CARD10, YPEL2, SCAND1, PBDC1, NFKB2, MAGED1, PLP2, SLTM, KIFC3, ACTL6A, SEPTIN8, CWC22, ATIC, PATJ, FKBP4, USP17L13, RPS6KA2, ALG3, TRIP10, INTS8, EDEM3, ITGB3, SNTB1, FBXO28, MEX3A, NEDD4, L1CAM, LY6E, L2HGDH, USP17L28, GLIS3, TCP1, PPP1R3B, HSPA5, PTPRM, INTS10, PAIP1, SKA2, DDX18, LMCD1, RPS27L, CERS6, SCMH1, SELENOI, INHBA, SAFB2, LTBP4, B3GALT5, PKMYT1, ME3, JADE1, C3, ZMAT5, RAB11FIP1, RMND5A, LRRC49, PSMA4, TRIOBP, PLEKHG4B, CCNH, CADM4, ENO1, ABCF3, ROCK2, FAM217B, NRBP2, PSMD14, TNFAIP2, ZBTB12, ITGAV, DCAF13, TTC17, DPYSL2, EMC7, INO80, ACTG1, P4HA1, PPFIA4, COG6, ASXL2, DYNLRB1, SWI5, HSPB1, SNAP23, GOLGA8A, AFF1, RNF213, BTG2, JUP, SNX2, SLC2A4RG, BCL2L1, ETV5, TACC2, GM2A, QPRT, BMS1, SPP1, MFAP3L, PIEZO1, DSP, SAMD9L, MAP2K1, IER3IP1, DHRS3, BMP5, TCEAL9, ATP6V1E1, BIVM, TBC1D12, MYL6B, P3H2, MPRIP, LIN7C, GPI, USP17L21, TFRC, ZNF148, DLG5, ARCN1, KRT86, CEP170B, ZNF711, RAPGEF2, LOC112694756, PDXK, GRAMD1A, KATNAL1, HECTD1, VPS13B, USP39, STC2, EIF6, TIMP1, CPSF4, VPS51, ZNF25, STK25, H2AC18, TXNDC5, DYNC2H1, CHMP1B, IDS, RILPL1, CRYL1, LTO1, PLCB4, GLIS2, NR2F2, BICDL2, FHL3, NIPSNAP1, PCDH9, EPS8L2, ARFRP1, CEP55, MAP7D3, FBXO17, POMP, MRPL18, PRDX6, ISG20, MFAP1, ZFHX3, CMPK1, STIP1, ANAPC11, HMGN1, LRRFIP2, FOXM1, ACBD3, PVR, EIF3L, GNPNAT1, SSR1, NQO1, MAN2A1, PRRC1, MAPK6, THAP12, HIP1R, PRPF40B, DNM1, PLXNA1, GALM, STARD4, RAB21, SLC25A32, SCARB1, NDST1, FTH1, SERP1, HELZ2, PLEKHA8, UBN2, NBDY, TTLL13, CNN3, RAB3IP, G3BP2, RRN3, PJA2, DDI2, PARD6B, ATP1B3, DDX52, PCYT2, CAV2, UNC5A, KRT81, ERCC5, HRNR, SHTN1, NME1, CABP7, PFKL, LIMS1, TIMD4, VEPH1, GAPDH, EFEMP2, TINAGL1, PSMB2, CILP, PCK2, LSS, H3C8, SLFN5, PTPRF, ANXA3, MRC2, LOX, CX3CL1, DCDC2, ATP11C, DHCR24, COL6A2, OPTN, NBEAL1, SPTAN1, MDH1, WDR17, KIRREL1, GUCY1A2, NADSYN1, SNRPA, WDR36, USP17L30, MRPL24, INF2, SLC19A1, PTK7, ZDHHC11, MANF, MYBL2, NMNAT2, H2AJ, VCAN, ZNF622, IGF2BP2, CLDND1, DTX3L, TWSG1, CCDC86, SRD5A1, MYOM2, ELF3, IDH2, CLGN, TOX4, RUNX3, STX12, CHORDC1, IFI6, SCD, FRMD6, PISD, C2CD3, C1orf198, PRICKLE1, PARP9, RUFY2, COX6C, H1-4, ARHGEF5, PDHA1, SEPTIN9, CACYBP, CIAO2B, FNDC3A, ETNK1, EEF1A2, UBE2A, USP17L20, CDH16, CNGA3, VBP1, PDE1B, PSMD3, RPS4X, NFYA, UGT2B7, CYCS, CALHM5, CLCF1, EFNA5, EHD2, GPAM, CHAF1A, SYNPO, BAMBI, LEO1, LRP2, GPX4, CXXC5, ASPH, LTBP3, GRB2, ZIC1, RBL2, NRG1, AHNAK2, FIGN, APBB2, TSPAN1, KCNJ3, KIF15, IRS1, MRFAP1, MAGED2, GET1-SH3BGR, H6PD, ASCC1, ARF4, STYK1, NRDC, ERGIC1, BBS1, IDH1, TMEM33, CCPG1, OSTN, MYO1E, GSN, H4C11, MIER2, CAMSAP2, PDS5A, RCAN1, NUPR1, RUSC1, ZFYVE26, ZFTRAF1, KLHDC7B, LOXL2, FOLR1, HNRNPH3, UMAD1, GFPT1, GNL3, JPT2, CIAO2A, ARF1, ZNF33B, IGDCC4, MGLL, SEC24D, VAV2, MYO1C, ADGRG1, NAE1, TTN, CELSR3, DYRK3, NRP2, TMEM132A, RASSF7, CDC42EP1, LRATD2, PDCD4, FOXP4, DNAJB11, CCNI, TPI1, VDR, OSTF1, ALDH1L2, MAN2B1, TTC3, CDC42EP3, H3C14, PAWR, BCL2, MTCL1, GALNT13, IL18, FGB, ARL4C, CHMP5, FGFR3, ACAP2, ZMAT3, SHANK2, IFI44L, ARHGEF2, SCLT1, NNMT, NIPAL3, CRTAP, GORASP2, CHCHD2, IGFN1, LHPP, SRP14, F2RL2, STRN, H2AC20, TPM2, PRKCSH, CXCL8, PREPL, TENM2, KLC2, HSPA13, CYP1B1, UBC, RASL10B, ZNF527, BRMS1, FKBP1A, MAMLD1, PTPRD, BICC1, PIM1, SNRPD3, EFNB2, KLF8, TSFM, PPP2R3A, MAP7D1, XRCC6, IDH3B, KLF6, RIPOR1, H1-5, NDEL1, MGST1, FTL, TCEAL8, CYP24A1, TNPO1, C1S, TRIM27, NOL7, ODR4, HIPK1, COX6B1, BCAS3, RAB38, IMPA2, DHFR, IL34, NDUFB2, LRRC59, SF3B3, PARP14, TUFT1, IRF7, COL18A1, PRMT5, SVIL, ARHGEF28, APOL2, UNC13D, ARHGAP18, ANKRD1, TTI2, RPL10, BIVM-ERCC5, PDK1, COPB1, KIF12, PDGFC, IK, CNN2, TPM1, CLU, FSTL3, DKK3, LRRC58, GSR, COL6A1, RAB2A, RPL3, H2AC19, PDCD6IP, SPTLC2, SHB, MACROD2, RPL10A, UCP2, SERPINF2, SEMA6A, UQCC6, MAD1L1, TEX15, WSB1, SP1, FBN2, ARSG, OR51E2, GFRA1, KLHDC10, TSEN2, OXR1, MTMR4, DPP4, PSMC2, EPAS1, SUGT1, GOLIM4, NR4A3, TPCN1, PDE6B, WBP2, XIAP, DNAJB4, LGALS3, OAS1, TRPS1, SH3BP4, QRICH2, RFTN1, USP17L29, SURF4, TRIM14, KLHL7, DAPK1, PPAT, DDX24, PSMC1, GDF15, JMJD6, EPB41L1, ZNF106, KCNJ16, RPS6, AP3M1, LEFTY1, TALDO1, GALNT14, TSPAN2, LRIF1, GLTP, FZD1, DNAJC14, USP17L22, HSPD1, HNRNPH2, IGFBP7, AHNAK, PTPDC1, OAS3, ARHGEF10L, PCDH15, WWTR1, MCCC2, KANK1, LRRFIP1, WWC1, EFHB, PSMC5, GLS, CCN2, TGFB3, ZMYND8, POGLUT2, MKI67, PTPN12, TMEM178B, NUAK1, ANXA4, NUAK2, KNL1, APOBEC3C, LDHA, MMP16, RAB42, ODC1, SLC7A11, SNX5, DSC1, ANKRD33B, DUSP7, CLIP2, ATP10A, SLC2A1, UBE2G2, EDEM1, ZC3H7B, RPS5, C1QBP, COL7A1, OGT, PLXNB2, RGS5, KDM7A, SEC23A, LAGE3, TTC1, RAB13, PPP2R1B, CDS1, TOP1, PCBP2, WWC2, BUD23, GYG1, CNST, APOL1, UBD, OGFRL1, USP17L11, ZNF746, KDELR2, SAP18, FANCD2, PLOD2, ARHGAP1, FN1, TP53INP2, RPAP3, H3C3, BMP1, DSG2, CASP8, HSPE1, RELB, DNHD1, BCAM, RACK1, POLR3K, SSH3, GOLGA5, MLEC, LLGL2, IFITM1, TMEM59L, LAMA3, AK4, NDUFA6, AKR1B1, KIF1C, SPARC, CALU, SGTB, SF3B6, ETS1, CD24, CLPB, GPNMB, IVNS1ABP, EEF1G, NOP53, ZNF248, EIF5, RAB19, TNIP1, BLOC1S6, IFNAR2, YWHAG, FGD6, LAS1L, NCAPG2, PLEKHB2, NLRC5, SLC39A10, NAP1L1, UGT2A3, ITPR1, SH3BP2, SYNE1, SRC, MRPL21, NABP1, THRB, DAAM1, ALDOA, PANK3, DGKG, MPLKIP, RPL5, POLD2, RPF2, SNX33, SEC13, WASHC2A, HMOX2, CCDC134, NPIPA1, RHEX, ABTB2, ADAMTSL4, GKAP1, MTMR11, EIF4E, TRIM37, HMGB2, TMEM44, RBM14-RBM4, NUDT21, RANBP2, EGFR, MTHFD1, SMARCD2, SYNGR2, UCHL1, ITPR3, MSRB1, PSMC4, EEF2, GMNN, GTF2A1, FAM20B, UQCRQ, ARHGAP39, SORBS3, CCT6A, PHB1, P4HA2, P4HA3, ITM2B, SP100, CCDC97, KRT83, PFKFB3, VIM, PLK2, ANTXR2, PCF11, HSP90AA1, SQOR, UACA, STK17A, SHMT2, HSF2, AIFM1, SDC4, CEP112, SLC17A3, PHLDB1, RCN2, PLIN2, PEA15, LAMC2, TBC1D8, LIMA1, CDK13, SERF2, CCN1, HSP90B1, OR2AT4, SYNPO2, RALBP1, ELK3, RAB14, AK5, RNF11, NRBP1, UFM1, NFKB1, ENG, ADGRA3, ACTN4, ABCB1, COPS5, USP17L5, FGF5, CPEB3, NBR1, DGKZ, SMIM30, NCAM2, GPATCH11, SLC1A4, RPS26, COPA, SLC16A3, NMU, DNAJB13, UBB, DENND5B, ADAMTSL3, RNASET2, COL4A2, STARD3NL, TFCP2, MEGF6, CAV1, TNKS, ABHD2, DOCK11, NRCAM, SLC25A6, MZT2A, RRAD, ICAM1, LAMB1, CD74, ZDHHC11B, CTIF, FAU, GXYLT1, SASH1, MYLK, MOXD1, IFI44, RASAL2, ZNF468, LAMA5, COL12A1, ADAMTS12, PIR, PLSCR1, CENPU, RAB6B, RPRD2, GSE1, PABPC1, PCDH7, FJX1, SPAST, NGF, ANGPTL4, TSPYL2, ALDH7A1, CELSR1, CHMP2B, IRAK2, PPME1, RPL12, ANTXR1, PRELID3A, PDZK1IP1, HMCES, GABBR1, ATP6V1A, GHITM, CLCN3, SLC39A13, CD109, SDHA, FRAS1, EIF4A3, ALPK2, MPHOSPH6, NEU1, SPRY4, NT5DC2, TK1, RPL14, PKP4, PTPRS, TSNAXIP1, KLHDC7A, MYO9B, ATP7A, TGFBI, BEST1, UHMK1, ITGB2, ARGLU1, HKDC1, CYTH1, USP17L27, SLCO2B1, GNPDA1, DYRK2, ZNF598, STRAP, FKBP10, SNRPG, KLHL15, KLF5, MYCBP2, DYRK1A, CACNA1S, PFDN2, TRO, PRPF8, RBM22, GBF1, BHLHE40, OAS2, DTX4, GCNA, BNIP3, PRSS23, NF2, ZP3, PDZK1, H1-2, STOM, TEP1, POMK, ITGB4, SBDS, HELLS, COL4A1, SORBS2, NDRG1, HTT, NSD3, EEF1A1, PRKACA, EPB41L4B, RAB1A, PIKFYVE, AZIN1, RO60, NACA, CDC50A, KCNMA1, HLTF, RPL23A, ALS2, DIXDC1, RAB9A, INTS2, RPS19BP1, SCHIP1, MYADM, SCNN1A, RPS3, PAF1, STAT1, CRIM1, NDUFC2, OR2I1, TGFA, ELK1, ESRP1, PLTP, POLR2K, DAZAP2, IL10RB, NKAP, DNAJC3, SERPINE1, SHISA9, FLNC, GAL3ST1, IFNAR2-IL10RB, MMP24, NOL11, GNG5, KDM6B, PDLIM5, MAPKAPK5, DDX6, APOC1, PFKP, TXNRD1, MSS51, ARPC4-TTLL3, OSGIN1, HYOU1, SCAI, RNF144B, SSC4D, CD81, MYC, CHD3, PARP12, ASPM, DDX42, SEMA3C, PLXNB1, NDUFC2-KCTD14, APOE, COPE, COPB2, PGF, GGT1, PREX2, NUCB1, SIRT1, SEMA5A, ZFP36, LRP1, HS2ST1, NDFIP1, MYL12B, RPL22L1, THBS1, ERN1, TNFAIP3, HNRNPA1, CFAP20, SKP1, B4GALT3, PKM, ESRRG, SVIP, ERICH1, DAB2, ADCK1, RPS9, JAKMIP3, IRF9, TSNAX, SKIC3, OSMR, RARS1, RTL8A, RBM18, HEY1, NGRN, NOLC1, CBS, H2AC6, MAP2K6, RIGI, CD70, C4A, HYPK, PPP1R3D, RNF150, SH2D3A, AGRN, CAPG, CCT4, AHSA1, BUD31, WIPI1, SYNE2, ZBTB40, ZBTB20, CFB, GOLGA8B, H2AC8, COL27A1, NT5C2, OSBPL1A, MPI, SHFL, SNX25, EPSTI1, CXCL1, GPR176, DDX46, AIF1L, KCNK2, STEEP1, HNF1B, IGFBP3, SPRING1, EML6, LIPH, LGMN, TMEM135, FAM186B, ZBTB10, IFIH1, SRSF6, CBX6, NECTIN2, RPL31, CDK18, ABHD10, JAK1, DNM2, FKBP14, TBC1D9, PEX3, RPUSD3, FSIP1, CMIP, AJUBA, HSPE1-MOB4, MTPN, CGNL1, PLD1, RAB5IF, STK26, TRIM5, PPP1R13L
